Paper: PMC10995133
Gene lists read by software from the paper's tables and supplementary files (Rummagene). Names were converted to human gene symbols, whatever the organism studied; row order is not kept.

Column: 41541_2024_865_MOESM1_ESM.pdf-0-Marker
Genes (6): CD19 CD4 CD44 IL2 SELL TNF
